Gene lists read by software from the paper's tables and supplementary files (Rummagene). Names were converted to human gene symbols, whatever the organism studied; row order is not kept.

Genes (13): PTEN SMAD4 APC MET FBXW7 RET ABL1 SMARCB1 PDGFRA ALK KIT TP53 IDH1
Column: 12885_2015_Article_1925.nxml--Unnamed_1

Genes (12): PTEN ERBB4 TP53 MET FBXW7 KDR SMAD4 FGFR3 CTNNB1 HNF1A KIT APC
Column: 12885_2015_Article_1925.nxml--Unnamed_3

Genes (14): MLH1 TP53 NOTCH1 APC KIT MET PTEN GNA11 FBXW7 IDH1 FLT3 CTNNB1 SMO BRAF
Column: 12885_2015_Article_1925.nxml--Unnamed_5

Genes (13): KDR SMARCB1 ERBB4 IDH1 CDH1 MET PTEN KRAS HRAS RB1 HNF1A APC MLH1
Column: 12885_2015_Article_1925.nxml--Unnamed_7

Genes (10): APC SMO ERBB4 NOTCH1 RB1 VHL SMAD4 KDR AKT1 KIT
Column: 12885_2015_Article_1925.nxml--Unnamed_9

Paper: PMC4647703
